Source: Rummagene, which extracts columns of genes from supplementary tables. Genes are given as human symbols even where the study used another organism, and not in the table's order.

Genes (10): CASP3, TP53, TNF, BCL2, JUN, IL6, STAT3, MAPK3, IL1B, AKT1
Column: Table1.xlsx-Sheet1-Unnamed_1

Paper: PMC12711795
